Paper: PMC10196575
Source: Rummagene, which extracts columns of genes from supplementary tables. Genes are given as human symbols even where the study used another organism, and not in the table's order.

Column: mmc6.xlsx-Kinase_activities-Gene_name
Caption: Supplemental Table S2
Genes (297): AAK1 ABL1 AKT1 AKT2 AKT3 ARAF ATM ATR AURKA AURKB BCKDK BCR BMP2K BMPR1A BRAF BRD4 BTK BUB1 CAMK1 CAMK1D CAMK2A CAMK2B CAMK2D CAMK2G CAMK4 CAMKK2 CCL2 CCNB1 CCND1 CCND3 CCNE1 CDC42BPA CDC7 CDK1 CDK10 CDK11B CDK12 CDK13 CDK14 CDK16 CDK17 CDK18 CDK19 CDK2 CDK20 CDK3 CDK4 CDK5 CDK5R1 CDK6 CDK7 CDK8 CDK9 CDKL5 CDKN1A CHEK1 CHEK2 CHUK CIT CLK1 CLK2 CSK CSNK1A1 CSNK1A1L CSNK1D CSNK1E CSNK1G1 CSNK1G2 CSNK1G3 CSNK2A1 CSNK2A2 CSNK2B DAPK1 DAPK3 DCLK1 DDR1 DMPK DYRK1A DYRK1B DYRK2 DYRK4 EEF2K EGFR EIF2AK2 EPHA2 ERBB2 ERBB4 ERN1 FER FGFR3 FLT3 FYN GRK2 GRK5 GRK6 GSK3A GSK3B GUCY2C HASPIN HIPK1 HIPK2 HIPK3 HIPK4 IGF1R IKBKB IKBKE ILK INSR IRAK1 IRAK3 JAK2 KSR1 KSR2 LATS1 LCK LIMK1 LIMK2 LMTK2 LMTK3 LRRK2 LYN MAP2K1 MAP2K2 MAP2K3 MAP2K4 MAP2K7 MAP3K1 MAP3K12 MAP3K13 MAP3K14 MAP3K19 MAP3K2 MAP3K21 MAP3K3 MAP3K5 MAP3K7 MAP3K8 MAP4K2 MAP4K4 MAPK1 MAPK10 MAPK11 MAPK12 MAPK13 MAPK14 MAPK15 MAPK3 MAPK4 MAPK6 MAPK7 MAPK8 MAPK9 MAPKAPK2 MAPKAPK5 MARK1 MARK2 MARK3 MARK4 MAST1 MASTL MELK MKNK1 MKNK2 MOS MTOR MYLK MYLK3 MYO3A NEK2 NEK3 NEK4 NEK6 NEK9 NLK NRBP2 NUAK1 NUAK2 PAK1 PAK2 PAK3 PAK4 PAK5 PAK6 PBK PDGFRB PDK1 PDK2 PDPK1 PGK1 PHKG2 PIK3C2A PIK3C3 PIK3CA PIM1 PIM2 PIM3 PKM PKMYT1 PKN1 PLK1 PLK2 PLK3 PLK4 PPM1D PRKAA1 PRKAA2 PRKAB1 PRKAB2 PRKACA PRKACB PRKACG PRKAG1 PRKAG2 PRKAG3 PRKCA PRKCB PRKCD PRKCE PRKCG PRKCH PRKCI PRKCQ PRKCZ PRKD1 PRKD2 PRKD3 PRKDC PRKG1 PRKG2 PRKX PTK2 PTK2B RAF1 RET RIPK1 ROCK1 ROCK2 ROS1 RPS6KA1 RPS6KA2 RPS6KA3 RPS6KA4 RPS6KA5 RPS6KA6 RPS6KB1 RPS6KB2 RSKR SCYL1 SGK1 SGK2 SGK3 SIK1 SIK3 SLK SMG1 SRC SRPK1 SRPK2 STK10 STK11 STK16 STK17A STK24 STK25 STK26 STK3 STK38 STK38L STK39 STK4 SYK TAOK1 TAOK2 TBK1 TESK1 TESK2 TGFBR1 TGFBR2 TLK2 TNK2 TNNI3K TRIM28 TRPM7 TTBK1 TTBK2 TTK UHMK1 ULK1 ULK3 VRK1 VRK2 VRK3 WEE1 WEE2 WNK1 WNK2 WNK4
